Paper: PMC11801647
Source: Rummagene, which extracts columns of genes from supplementary tables. Genes are given as human symbols even where the study used another organism, and not in the table's order.

Column: Cytojournal-21-69.nxml-Table_2-Antigen
Genes (7): CD14, CD33, PTPRC, CD4, IL7R, MME, CD8A

Column: Cytojournal-21-69.nxml-Table_2-Labeling
Genes (5): APC, ECD, PCSK5, KRT8, PCSK7
